Paper: PMC13812809
Source: Rummagene, which extracts columns of genes from supplementary tables. Genes are given as human symbols even where the study used another organism, and not in the table's order.

Column: IJBC-2026-2826150-s007.docx-0-Gene_symbol
Genes (9): ADIPOQ, ALDH1L1, AURKA, BUB1, CIDEC, GAPDH, MAD2L1, RBP4, SLC2A1
